Paper: PMC8594731
Gene lists read by software from the paper's tables and supplementary files (Rummagene). Names were converted to human gene symbols, whatever the organism studied; row order is not kept.

Column: epigenomes-03-00012.nxml--Subunit
Caption: of observations document a PcG requirement, mostly for PRC1 components, in gene activation (see **Table 2**)  PcG subunits involved in sustaining transcriptional activityCBX8RING1BMouse spermatogonia, in vivoRING1A, RING1BPCGF5Reporter constructs, established cell linesPCGF1PCGF2/MEL18EZH1
Genes (5): CBX8, EZH1, PCGF1, PCGF5, RNF2
